Source: Rummagene, which extracts columns of genes from supplementary tables. Genes are given as human symbols even where the study used another organism, and not in the table's order.

Genes (12): BCHE, FKBP4, GYPC, HLA-DQB1, HNRNPH3, NUDT4, RBM8A, RHOQ, SQLE, STK24, TRADD, ZNF185
Column: v1.xml-Table_3-Unnamed_0

Paper: PMC9710201
